Paper: PMC12005074
Source: Rummagene, which extracts columns of genes from supplementary tables. Genes are given as human symbols even where the study used another organism, and not in the table's order.

Column: XEN-32-e70037-s001.docx-3-Humans
Genes (11): CCR1 CCR10 CCR2 CCR3 CCR5 CCR6 CCR7 CXCL10 CXCL9 CXCR3 CXCR4

Column: XEN-32-e70037-s001.docx-4-Humans
Genes (9): CLEC6A TLR2 TLR3 TLR4 TLR5 TLR6 TLR7 TLR8 TLR9
